Source: Rummagene, which extracts columns of genes from supplementary tables. Genes are given as human symbols even where the study used another organism, and not in the table's order.

Genes (62): PCBP2, GART, ELP2, MBNL1, HNRNPD, NUMBL, TCIRG1, SENP6, NLN, ZNF611, KANSL1, TRIO, CDK13, NUP58, RHOT2, KLC1, ETS1, PITPNB, PGF, XRCC2, ROBO2, SND1, SPTBN1, MACF1, TAOK1, ZNF160, MAML2, UBE2D3, VPS35, SLC22A3, SPTAN1, DDX59, IQGAP1, CD44, ADAM33, MGAT5, ELL2, FBXW12, RBBP6, CNOT2, USP34, TPM4, SLC35E1, GTF2H3, ATF7IP, KMT5B, PDE4C, TRIP12, SLC26A6, PIEZO1, RIOK3, ADNP, CTTNBP2NL, ENTR1, KMT2A, SCAF11, DLGAP4, PDE4DIP, PTGDS, ZNF207, DST, UACA
Column: 1471-2164-8-39-S1.csv--Gene_Symbol
Caption: To identify nuclear enriched transcripts, we utilized the Affymetrix U**1**  Additional File 1Categories of Affymetrix probes over 2-fold enriched and with a cytoplasmic intensity cutoff above 100 in both GM00131 lymphoblast and WI-38 fibroblast lines  Click here for file

Paper: PMC1800850
